Paper: PMC11866710
Gene lists read by software from the paper's tables and supplementary files (Rummagene). Names were converted to human gene symbols, whatever the organism studied; row order is not kept.

Column: 13040_2025_434_MOESM3_ESM.xlsx-A_H_sapiens-Gene
Genes (269): AAMP ACAD9 ACBD3 ADCY6 AIMP1 ALG9 ALKBH1 ALPK1 ALS2CL AP3S1 AP5Z1 APEH AREL1 ARMH3 ASNSD1 ATG12 ATP5MF-PTCD1 ATPAF2 BAD BAG6 BCS1L BET1L BORCS5 BTN2A1 C15orf40 C5 CACUL1 CARS2 CCDC127 CCNT2 CDC50A CDK5RAP3 CEP192 CFLAR CHCHD1 CHCHD4 CNBP COG1 COG2 COG4 COG8 COMMD1 COPA COPZ1 COQ10B COQ7 COX6A1 COX7A2L CSDE1 CSNK1A1 DAP3 DDX28 DENR DGCR8 DHRS7B DNAJB11 DNASE2 DNLZ DPH1 DPM1 DROSHA EARS2 ECD EEF1G EGLN1 EIF2B1 EIF2B2 EIF2B4 EIF2B5 EIF3J EIF5B ELP5 EMC1 EMC2 EMC3 EMC4 FANCG FKBP3 FLAD1 FOCAD FRMD8 FUNDC2 GADD45GIP1 GBF1 GDE1 GFER GMPPA GORASP1 GOSR1 GSPT1 GTF2F2 GTF3C6 GTPBP3 GUF1 HARS2 HBS1L HEATR3 HERC3 HSCB HTRA2 HUS1 IBA57 IDE IDUA IER3IP1 KCMF1 LIPT1 MAEA MALSU1 MAST4 MFN1 MKKS MMGT1 MON2 MRPL13 MRPL14 MRPL17 MRPL18 MRPL24 MRPL28 MRPL38 MRPL4 MRPL43 MRPL44 MRPL49 MRPL50 MRPL53 MRPL54 MRPL58 MRPL9 MRPS14 MRPS15 MRPS21 MRPS24 MRPS28 MRPS31 MRPS6 MRPS7 MSH3 MTFP1 MTPAP MTRF1 MTRR MTX3 MUL1 MYL6B MZT1 NAA20 NACA NDUFA2 NDUFAF2 NDUFB11 NDUFB6 NDUFC2 NDUFS4 NDUFS5 NDUFS6 NDUFV3 NFATC2IP NFKBIB NKAP NME1 NSUN5 OS9 OXA1L PABPC4 PAN3 PHACTR4 PHKB PPIE PPTC7 PRKAG1 PSMB7 PSMD9 PTCD3 PTGR3 PTRH1 PYURF QARS1 RABGEF1 RABGGTA RBM28 RBM33 RIN2 RINT1 RNF216 ROMO1 RPL10A RPL23 RPL26 RPL27 RPL28 RPL35 RPL35A RPL38 RPS10 RPS13 RPS16 RPS24 RPS26 RPS27L RPS5 RPUSD4 RSL24D1 RXRB SAMM50 SCFD2 SCYL3 SEC61B SENP7 SHARPIN SLC25A6 SLC30A5 SLC33A1 SLC35B2 SLC38A2 SMIM20 SMIM8 SNX14 SPCS1 SPG7 SSR1 ST7 STK25 TAF8 TATDN1 TBC1D22B TBC1D23 TEFM TIMM13 TIMM29 TMBIM6 TMEM115 TMEM201 TMEM263 TMEM51 TMEM65 TMEM70 TMF1 TMUB2 TMX2 TOMM20 TOMM40 TOMM5 TRIAP1 TRIM32 TRIT1 TRMT10C TRPM7 TRUB2 TSLIG1 TUBGCP5 TUT1 TXNDC12 UEVLD UFD1 UFL1 UFM1 UFSP2 UPF3B UQCRB URM1 USP34 UTP20 VARS1 VPS13B YIPF6 ZDHHC4 ZNF436

Column: 13040_2025_434_MOESM4_ESM.xlsx-A_H_sapiens-Gene
Genes (191): A4GALT ACAP3 ACER2 ADAM33 ADAMTSL4 ADCY4 AGTR1 AJUBA AMER1 AMOT ANKRD29 ANKRD65 AP1M2 ARHGEF35 BACE2 BCORL1 BHMT2 BSPRY C3orf70 CBLN3 CCDC68 CCDC88B CCL19 CD247 CD27 CD3D CD3E CDC42EP5 CDC7 CFD CGAS CIMAP1B CLCN2 CNTLN COL9A2 COX4I2 CRABP2 CSF2RA CSPG4 CSTA CTSW CXCL1 CXCL8 DACH1 DACT3 DOK2 DRAM2 DSCC1 DUSP2 EGR3 EID2B EPHA1 EXD3 FAAH2 FDXR FLRT2 FLRT3 FLT3LG GALNT6 GBP5 GLB1L2 GLYCTK GOLGA6L10 GOLGA6L4 GREM1 HOXB3 IDUA IKBKE IL15RA IL1B IL2RB IL7R IRAK3 ITGAX ITGB3 ITGB7 JAML KHK KIF20B KLHL13 KLRB1 LAMA3 LAMC2 LAT LCA5 LCK LGI4 LMLN LOXL4 LRRC45 LY75 MAPK10 MCM8 MEOX2 MILR1 MRGPRF MZB1 NBEA NCF1 NEBL NINJ2 NRM NUSAP1 OMD P2RX1 PARD6G PCDH7 PCNX2 PDZK1IP1 PLA2R1 PLEKHF1 PLEKHG4 PPP1R1B PPP1R35 PRDM1 PRDM11 PRR5 PRSS8 PTGER2 RAB7B RAP1GAP RAPGEFL1 RASEF REC8 REPS2 RGL2 RHBDF2 RIPK3 RIPOR2 RNF180 ROR2 RORC SACK1G SAMD10 SBSPON SCN7A SCUBE2 SDCBP2 SECTM1 SGCD SGPP2 SH3RF3 SKAP1 SLAMF7 SLAMF8 SLC16A5 SLC24A1 SLFN13 SPAG1 SPEG SPOCK1 ST8SIA4 STAT4 STX11 SVEP1 SYNJ2BP-COX16 TEX9 TLCD1 TMPRSS2 TNXB TOX TPSAB1 TPSB2 TPX2 TRAF3IP3 TRPC1 TRPS1 TTC39B TTLL7 TYW5 USP35 VDR WDR90 WFDC1 WFDC2 WNT5A ZBTB25 ZBTB49 ZNF132 ZNF300 ZNF345 ZNF391 ZNF462 ZNF501 ZNF565 ZNF587B ZNF594 ZNF624 ZNF718 ZNF90 ZSWIM5
